Paper: PMC9307901 (part 1 of 3)
Source: Rummagene, which extracts columns of genes from supplementary tables. Genes are given as human symbols even where the study used another organism, and not in the table's order.

Column: mmc2.xlsx-S5-NOP14-AS1
Caption: Document S2. Data S1–S16
Genes (1122): AAK1, ABCD4, ABHD6, ABL2, ABLIM1, ACAD8, ACBD6, ACTR1B, ACTR8, ACVR1, ADARB1, ADAT1, ADCY7, ADNP2, AFG3L2, AGAP9, AGBL5, AGK, AHCYL1, AHCYL2, AIRIM, AKAP1, AKAP8, ALAD, ALDH3A2, ALDH5A1, ALG2, ALKBH1, ALS2, AMER1, AMFR, AMIGO1, AMMECR1L, AMPD3, ANAPC1, ANAPC7, ANGEL1, ANKH, ANKLE2, ANKMY1, ANKRD11, ANKRD27, ANKRD40, ANP32B, ANXA7, AP3M2, AP4B1, AQP3, AQR, ARHGEF3, ARHGEF6, ARHGEF7, ARHGEF9, ARID1B, ARIH2, ARL10, ARL4C, ARMCX2, ARMCX6, ASB1, ASB13, ASB8, ASCC3, ASH1L, ASTE1, ASXL1, ATG16L1, ATMIN, ATP10A, ATP1B1, ATP2A2, ATP6V0A2, ATP6V1E2, ATP8B2, ATP9B, ATRN, ATXN1L, ATXN2, ATXN7L1, ATXN7L3B, AXIN2, B4GAT1, BAG5, BBS2, BBS9, BCKDHB, BCL11B, BCL2, BCL2L13, BCL7A, BCL9, BICDL1, BLCAP, BLMH, BMS1, BPHL, BRD1, BRD7, BRD9, BTG1, BTRC, BYSL, C12orf43, C19orf12, C1orf174, C1orf50, C2CD2, C2orf68, C3orf18, C5orf22, CA5B, CACNA1I, CAMSAP1, CAPN2, CAPN3, CASP2, CBFA2T2, CBLB, CBX5, CCDC174, CCDC88C, CCDC93, CCL28, CCT6A, CD3G, CD40LG, CD44, CD84, CD96, CDC23, CDC42BPG, CDK13, CDK2, CDK6, CDKAL1, CDR2, CDYL, CELF1, CENATAC, CENPC, CEP68, CEP72, CEP85, CES4A, CHCHD3, CHD2, CHD6, CHD7, CHMP7, CHTOP, CIAO1, CLASP1, CLCC1, CLCN6, CLINT1, CNOT2, CNTRL, COG2, COQ6, CORO2A, COX10, COX11, COX19, CPT2, CRACR2A, CRAMP1, CRCP, CRKL, CROT, CRTC3, CSNK1A1, CSNK1G1, CSNK2A1, CSNK2A2, CSRNP2, CSTF2T, CTC1, CTLA4, CTNNB1, CTPS1, CTPS2, CTSO, CUL4A, CXCR4, CYB5R5, CYP20A1, CYP4V2, CYREN, CYSLTR2, CYTH1, DACT1, DARS2, DBR1, DCAF1, DCAF16, DCAF5, DCAF8, DCTD, DDI2, DDX10, DDX18, DDX19A, DDX31, DDX42, DDX46, DDX55, DELE1, DEPDC7, DFFA, DFFB, DGKD, DHODH, DHX35, DIDO1, DIS3L, DIS3L2, DKC1, DLG3, DLST, DNAAF9, DNAJA3, DNAJA4, DNAJC14, DNAJC16, DNHD1, DNMT1, DNMT3A, DOCK10, DOCK9, DPH1, DPP4, DROSHA, DSTYK, DUSP16, DYNC2I1, DYNLL2, ECD, ECHDC2, ECI2, EDEM1, EEF2K, EEIG1, EHBP1, EIF2AK4, EIF2B1, EIF2B5, EIF2S3, EIF3A, EIF3L, EIF4B, EIF4H, ELP1, EMC1, ENO2, ENOSF1, ENOX2, ENTPD4, ENTPD5, ENTR1, EP400, EPB41, EPG5, EPHA4, EPRS1, ERCC3, ERG28, ERLIN2, ERMP1, ERVK3-1, ESYT2, ETS1, EVL, EXD2, EXOC2, EXOC6B, EXOG, FAF2, FAM13A, FAM168A, FAM168B, FAM20B, FAM234B, FBXL12, FBXO21, FBXO32, FBXO34, FBXW2, FBXW8, FCMR, FICD, FLI1, FLNB, FNBP4, FOXJ3, FOXK1, FTSJ1, FUBP1, FUBP3, FUS, FXN, FYCO1, FYRD1, GABBR1, GABPB2, GALNT12, GALT, GARRE1, GART, GFM1, GFOD1, GGA2, GIMAP5, GIMAP6, GLE1, GLOD4, GMPS, GNE, GNPTAB, GOLGA1, GON4L, GOSR1, GOSR2, GP5, GPA33, GPATCH8, GPBP1L1, GPD1L, GPHN, GPN2, GPRASP1, GRPEL1, GTPBP4, GUCA1B, HABP4, HADH, HAUS5, HDAC3, HEATR1, HEATR5B, HEATR6, HECTD4, HEG1, HELB, HEMK1, HERC1, HERC2, HERPUD2, HEXA, HIC2, HIF1AN, HIVEP2, HKDC1, HMG20A, HMGCL, HNRNPA1L2, HNRNPA2B1, HNRNPD, HNRNPDL, HNRNPH1, HNRNPL, HNRNPR, HP1BP3, HPCAL4, HPS4, HSBP1L1, HSD17B7, HSPA14, HSPA9, HTATSF1, IARS1, ICE1, ID2, IFT27, IFT54, IGSF9B, IKBKB, IKZF1, IL11RA, IL2RA, IL7R, ILF3, ILKAP, IMPDH2, ING5, INO80, INPP4A, INPP5B, INTS14, INVS, IPCEF1, IPO9, IRF2BP2, ISM1, ISOC1, ITFG2, ITGA6, ITGB1, ITK, ITPR3, IVD, JPT2, KANSL3, KAT14, KBTBD4, KCNA3, KCTD10, KCTD18, KCTD7, KDM2A, KDM2B, KDM4C, KDM6A, KDM8, KHDRBS1, KHNYN, KIAA0586, KIAA1191, KIF16B, KIF3B, KIFBP, KLHL20, KLHL3, KLHL36, KLHL42, KLHL6, KMT2A, KNOP1, KRI1, L3MBTL1, L3MBTL3, LARP1, LARS1, LAX1, LBH, LDAH, LDLRAD4, LEF1, LEMD2, LENG8, LEO1, LIG1, LIMA1, LIX1L, LONP2, LPIN1, LRCH1, LRCH3, LRIG1, LRIG2, LRRC37B, LRRC57, LSG1, LSM11, LSM14A, LSM14B, LSS, LTB4R2, LTO1, LUC7L, LY9, LYAR, MACF1, MACO1, MACROH2A1, MAGEE1, MAL, MAML2, MAN1C1, MANBA, MAP2K1, MAP3K4, MAP7D3, MAPKAP1, MAPKAPK5, MARS2, MAT2A, MAVS, MBD1, MBTPS1, MCCC1, MCCC2, MCFD2, MCM6, MCPH1, MDN1, MEAF6, MEAK7, MECP2, MED14, MED6, MED9, MESD, METAP1, METTL16, METTL2A, METTL8, MFGE8, MFSD6, MGA, MID2, MIDEAS, MIEF1, MKRN2, MKS1, MLEC, MLH1, MLLT10, MLYCD, MMS19, MOCS3, MORC4, MPHOSPH8, MPHOSPH9, MPI, MPRIP, MPV17, MR1, MRI1, MRNIP, MRPL16, MRPS27, MRPS5, MSANTD2, MSI2, MSTO1, MTA1, MTFR1L, MTIF2, MTMR1, MTMR12, MTMR4, MTOR, MTPAP, MTR, MTRFR, MYB, MYC, NAA40, NBPF12, NBPF15, NCAPD3, NCBP3, NCF4, NCK2, NDRG2, NDUFA10, NECAP2, NEK4, NEK9, NELFCD, NEU3, NFATC2IP, NFKBIA, NFRKB, NFS1, NFX1, NFYA, NGRN, NIPAL3, NIPSNAP1, NLRC3, NMT2, NOA1, NOAZFP, NOB1, NOL4L, NOL6, NOL8, NOL9, NOLC1, NOM1, NONO, NPR2, NR3C2, NRF1, NSD2, NSF, NSRP1, NSUN2, NSUN4, NUCLEOLIN, NUDCD3, NUDT3, NUDT9, NUFIP1, NUP160, NUP205, OCRL, OFD1, OSBP, OSBPL9, OTULIN, OXA1L, PABPC1, PABPC4, PAFAH2, PAIP2B, PALB2, PAN2, PAQR8, PARN, PARP15, PARP3, PARP6, PASK, PATJ, PATZ1, PAXIP1, PCNX2, PCYOX1L, PDCD7, PDE4DIP, PDE6B, PDE8A, PDHA1, PDXDC1, PEBP1, PER2, PEX12, PEX26, PFAS, PFKM, PHACTR4, PHYKPL, PIAS3, PIGG, PIGO, PIM2, PIP4K2B, PIP5K1A, PJA1, PKNOX1, PLCG1, PLCL2, PLIN2, PLPBP, PLPP1, PLXNA1, PMS2, PNMA1, POFUT1, POGK, POGZ, POLE3, POLH, POLR1B, POLR2D, POLR3A, POLR3B, POLR3C, POLR3D, POLR3E, POMGNT1, POP1, POP4, POU6F1, PPARA, PPARGC1B, PPHLN1, PPIP5K1, PPP2R1B, PPP2R2D, PPP3CC, PRDM15, PRDM2, PRDM4, PRDX5, PRKAB1, PRKCA, PRKCH, PRKCQ, PRKX, PRNP, PRORP, PRPF3, PRPF38A, PRPSAP2, PRR14L, PRUNE1, PSAT1, PSIP1, PSMD7, PSPC1, PTDSS1, PTGR3, PTMA, PTPRA, PUDP, PUS7, PYCR2, QNG1, QRICH1, QSOX2, QTRT2, R3HDM1, RAB29, RAB3GAP1, RABGAP1, RABL2A, RABL2B, RAD51D, RAD52, RAD54L2, RAE1, RALGAPB, RASA3, RASGRP1, RBBP4, RBBP7, RBL2, RBM17, RBM19, RBM28, RBM33, RBSN, RCL1, RECK, REPS1, RFC1, RFC5, RFWD3, RFX5, RGMB, RHNO1, RHOH, RIC8B, RIMS3, RIOK1, RIOX2, RNASEH1, RNF114, RNF115, RNF125, RNF144A, RNF157, RNF168, RNF169, RNF214, RNF34, RNMT, RRAGA, RRM1, RRN3, RRP1B, RRS1, RSKR, RTF1, RTL10, RXYLT1, S1PR1, SALL2, SAP30L, SART3, SATB1, SCAF8, SCAPER, SCMH1, SCML4, SCO1, SDAD1, SDHC, SEC22C, SEC23A, SECISBP2, SENP2, SEPTIN11, SEPTIN6, SEPTIN8, SERINC5, SERTAD2, SETD5, SETD6, SFMBT1, SFMBT2, SFPQ, SFSWAP, SFXN1, SFXN2, SGSH, SH3BP5, SH3PXD2A, SH3YL1, SHQ1, SIDT1, SIGLEC6, SIRT3, SIRT5, SLAIN1, SLAMF1, SLC11A2, SLC20A2, SLC23A2, SLC25A38, SLC25A42, SLC25A43, SLC25A45, SLC25A53, SLC35B2, SLC38A1, SLC38A9, SLC39A14, SLC41A1, SLC41A3, SLC4A1AP, SLC6A16, SLC7A1, SLC7A6, SLC9B2, SLFN12L, SLFN13, SLTM, SMAD3, SMARCA2, SMARCC1, SMCR8, SMG8, SMIM12, SMU1, SMURF1, SMYD4, SNIP1, SNRPD3, SNX19, SNX9, SOCS2, SPG7, SPIN3, SPMIP4, SPOP, SPRING1, SPRYD4, SPTBN1, SREBF2, SRRM1, SRSF5, ST13, ST6GAL1, STAM, STK38, STK39, STK4, STRAP, STX10, STX17, STX2, SUCLG2, SUGP2, SUMF2, SUMO3, SUN1, SUPT16H, SUPT7L, SUPV3L1, SYAP1, SYNE1, SYNE3, SYNGAP1, SYNRG, SYTL2, TACO1, TADA2A, TAF5L, TAF8, TAMM41, TANGO6, TARDBP, TASOR2, TBC1D22B, TBC1D2B, TBCCD1, TBP, TCAF2, TCEANC2, TCF7, TCHP, TCTN3, TDP1, TEC, TEF, TENT4A, TERF2IP, TES, TESK2, TESPA1, TEX2, TFAP4, TFB1M, TFCP2, TFDP2, TGFBRAP1, TGIF1, TGS1, THEMIS, THOC1, THTPA, TIAM1, TIMM29, TIRAP, TM2D1, TMED4, TMEM120B, TMEM169, TMEM192, TMEM254, TMEM41A, TMEM63A, TMEM69, TMEM91, TMOD2, TMX2, TNFAIP3, TNFRSF10A, TNIK, TNPO2, TNRC6A, TNRC6B, TNRC6C, TOB1, TOE1, TOPBP1, TP53BP1, TP53BP2, TRAF1, TRAF3, TRAF3IP3, TRAK1, TRAPPC10, TRERF1, TRIB2, TRIM32, TRIM35, TRIM4, TRIM44, TRIM56, TRIM65, TRIM66, TRIM68, TRIT1, TRMT10B, TRMT2B, TRRAP, TSC1, TSEN2, TSHZ1, TSLIG3A, TSPYL1, TSPYL4, TSR1, TSTD2, TTC17, TTC27, TTC3, TTC9C, TTF2, TTL, TTPAL, TUBGCP4, TUT4, TWNK, TXK, TXLNG, UBE2G2, UBE2V1, UBE2Z, UBE3B, UBE3C, UBFD1, UBIAD1, UBP1, UBQLN2, UHRF2, ULK2, UNC119B, UNC5CL, UNG, UQCC1, URB1, URB2, USP13, USP27X, USP30, USP40, USP42, USP49, UTP20, UTP25, UTP3, UTP4, UVRAG, UXS1, VAPB, VGLL4, VHL, VMA22, VOPP1, VPS13D, VPS26C, VPS52, VSIG1, VWA8, WARS2, WDCP, WDFY2, WDR20, WDR3, WDR37, WDR4, WDR45B, WDR5, WDR59, WDR77, WDR82, WDR91, WHAMM, WNT7A, WRNIP1, XPNPEP1, XPNPEP3, XPO7, YARS2, YPEL2, YTHDC1, YTHDF1, YY1, ZBED4, ZBTB2, ZBTB25, ZBTB3, ZBTB39, ZBTB40, ZBTB49, ZC3H12D, ZC3H14, ZC3H7A, ZC3H7B, ZC3HC1, ZC4H2, ZCCHC14, ZCCHC3, ZCCHC4, ZCCHC8, ZFP41, ZFX, ZHX3, ZIK1, ZKSCAN1, ZKSCAN4, ZKSCAN5, ZKSCAN8, ZMYND8, ZNF101, ZNF160, ZNF175, ZNF2, ZNF202, ZNF211, ZNF234, ZNF236, ZNF250, ZNF264, ZNF274, ZNF275, ZNF3, ZNF317, ZNF318, ZNF324B, ZNF329, ZNF337, ZNF34, ZNF343, ZNF391, ZNF395, ZNF398, ZNF41, ZNF416, ZNF417, ZNF44, ZNF445, ZNF45, ZNF512, ZNF512B, ZNF530, ZNF543, ZNF544, ZNF548, ZNF549, ZNF551, ZNF554, ZNF562, ZNF585B, ZNF587, ZNF589, ZNF616, ZNF619, ZNF621, ZNF641, ZNF664, ZNF671, ZNF689, ZNF691, ZNF696, ZNF737, ZNF740, ZNF747, ZNF749, ZNF76, ZNF764, ZNF778, ZNF783, ZNF785, ZNF786, ZNF79, ZNF792, ZNF808, ZNF831, ZNF841, ZNF875, ZNHIT6, ZPR1, ZSCAN2, ZSCAN25, ZSCAN29

Column: mmc2.xlsx-S5-CACNA1C-AS2
Caption: Document S2. Data S1–S16
Genes (1455): ABCA8, ABCD4, ABLIM1, ABO, ABT1, ACAD8, ACAP1, ACAT2, ACBD6, ACP1, ACP3, ACSBG1, ACSM1, ACSM3, ACSS1, ACTL6A, ACTR1B, ACTR5, ADAMTS14, ADAMTS3, ADAT2, ADD2, ADGRE2, ADGRE5, ADH5, ADPGK, ADPRM, ADSL, AFG3L2, AGAP5, AGAP6, AGMAT, AHSP, AIFM2, AIRIM, AK5, AK8, AKAP1, AKAP19, AKAP8, AKIP1, AKR1C1, AKTIP, ALAS2, ALDH5A1, ALKBH2, ALKBH3, ALOX12B, AMER1, AMHR2, AMIGO1, AMIGO2, AMY2B, AMZ2, ANAPC15, ANAPC16, ANGEL1, ANGPT2, ANK1, ANKLE2, ANKMY1, ANKS6, ANP32B, ANXA2R, AOAH, AP3M2, AP4B1, APEX1, APH1A, APOBR, APOC1, APOE, APOL4, APPL2, ARHGAP15, ARHGEF9, ARIH2, ARL10, ARMCX2, ARMCX5, ARMCX6, ARPC1B, ARPC5L, ARRDC5, ASB1, ASB13, ASIC4, ASTE1, ASXL1, ATF7IP2, ATG16L1, ATP10A, ATP1B2, ATP6V0D1, ATP7B, ATP8B2, ATXN7L3B, AXIN2, B4GALT4, B4GAT1, BACH2, BBS2, BBS4, BCAS4, BCDIN3D, BCKDHB, BCKDK, BCL11B, BCL6B, BEX2, BEX3, BEX4, BEX5, BICDL1, BIN2, BLCAP, BLMH, BLOC1S4, BNIP1, BNIP3, BOD1, BPHL, BPNT1, BRD7, BRD9, BTK, BZW2, C11orf21, C12orf43, C12orf57, C12orf76, C15orf40, C16orf54, C17orf100, C18orf32, C19orf25, C1QBP, C1QTNF6, C1orf35, C1orf50, C22orf39, C2orf68, C3orf18, C5orf63, C8orf33, CA1, CA4, CA5B, CACNA1I, CACNG8, CAMK4, CAPRIN2, CARD9, CASP10, CASP6, CBFA2T2, CBFA2T3, CBY1, CCDC183, CCDC51, CCDC66, CCL28, CCNB1IP1, CCNI2, CCNL2, CCNQ, CCR4, CCRL2, CCT2, CCT4, CD14, CD200R1, CD226, CD244, CD28, CD300C, CD33, CD34, CD36, CD3D, CD3G, CD4, CD40LG, CD48, CD7, CD84, CD96, CDC42BPG, CDK2, CDK20, CDK5RAP1, CDR2, CEBPZ, CELA1, CEP70, CEP72, CEP95, CERK, CES4A, CETP, CFAP161, CFAP298, CFAP36, CFAP68, CFDP1, CFP, CHAD, CHCHD7, CHD1L, CHD5, CHLSN, CHMP7, CHTOP, CIAO1, CIAPIN1, CIRBP, CLCN4, CLEC2D, CLIC2, CMSS1, CMTM5, CNN3, CNOT9, CNPY2, CNPY4, COA1, COA4, COA5, COL20A1, COL23A1, COL25A1, COL6A5, COQ10A, COQ3, COQ5, COQ6, COQ9, COTL1, COX11, COX19, COX4I1, COX6B2, CPA3, CRACR2A, CRELD1, CRTAM, CRYBB2, CSF2RB, CSKMT, CST7, CTC1, CTSD, CTSF, CTSW, CTTN, CWF19L1, CWF19L2, CXCL16, CXCR2, CYB5A, CYB5D1, CYB5D2, CYB5R5, CYP11A1, CYP2U1, CYP2W1, CYREN, CYTH1, CYTL1, CYYR1, CZIB, DALRD3, DAP3, DCAF5, DCAF8, DCUN1D2, DDX1, DDX28, DDX31, DDX39A, DDX50, DDX55, DEGS2, DES, DFFB, DGKD, DGKE, DHFR2, DHH, DHODH, DHX35, DIDO1, DIPK1B, DIS3L2, DLG3, DLK1, DMAC1, DMTN, DNAJA3, DNAJA4, DNAJC2, DNAJC30, DNAJC8, DNAJC9, DNHD1, DNMT3A, DNPH1, DOCK8, DOK3, DPEP2, DPEP3, DPH1, DPH5, DPH7, DRG1, DUSP12, DYNC2I1, DYRK4, EBNA1BP2, ECHDC2, EDAR, EEF1A1, EEF1D, EEIG1, EGFL7, EI24, EID2B, EID3, EIF1, EIF2B5, EIF2D, EIF3D, EIF3F, EIF3H, EIF3I, EIF3L, EIF4A2, EIF4B, ELMO1, ELP2, EMG1, EMID1, ENDOV, ENGASE, ENO2, ENOSF1, ENPP3, ENSA, ENTPD4, ENTR1, EOLA1, EPB42, EPHX1, EPHX2, EPOR, EPSTI1, ERCC3, ERG, ESAM, ESPN, EVL, EXOC3L2, EXOG, EXOSC1, EXOSC2, EXOSC7, EXOSC8, F2RL3, FAHD2A, FAIM, FAM117A, FAM124B, FAM162A, FAM171A1, FAM178B, FAM216A, FAM219B, FAM241B, FAM24B, FAM78A, FAM89A, FBL, FBXL12, FBXW8, FCER1A, FCER1G, FCGR2A, FCMR, FERMT3, FES, FGFBP3, FGR, FHIT, FN3K, FPR1, FPR3, FSAF1, FTSJ1, FUT1, FYB1, FYRD1, G6PD, GAB3, GAD1, GALNT11, GALNT12, GALT, GAPT, GARRE1, GATA1, GATA2, GATA5, GATB, GATC, GATD3, GBGT1, GBP4, GBP5, GCKR, GCNA, GCSAM, GCSAML, GFI1B, GGT7, GIMAP1, GIMAP2, GIMAP5, GIMAP6, GIMAP7, GJA4, GLOD4, GLS2, GMFG, GMPR, GNAI2, GNB5, GNL2, GNL3, GOLGA8O, GOSR2, GP1BA, GP5, GP9, GPA33, GPATCH11, GPC5, GPN1, GPN2, GPRASP1, GPT, GPX7, GRIK5, GRN, GRPEL1, GRTP1, GSK3A, GTF3A, GTPBP3, GTPBP4, GTSF1, GUCA1B, GYPA, H2BC12, H2BC5, HABP4, HACD3, HADH, HAPLN3, HAUS5, HAUS7, HAUS8, HBA1, HBA2, HBG1, HBG2, HBQ1, HCST, HDC, HDDC2, HDDC3, HEMK1, HEMK2, HHEX, HIBADH, HIC2, HIP1R, HKDC1, HLA-B, HLX, HMGN1, HNRNPA1L2, HNRNPA2B1, HNRNPC, HOMER3, HPCAL4, HPGDS, HPS4, HPSE2, HSD17B7, HSF2, HSH2D, HSPA8, HSPD1, HSPE1, HTATSF1, HUS1, HYAL3, ICAM2, ICAM5, ID3, IDNK, IFI27, IFRD2, IFT27, IFT38, IFT43, IFT46, IGBP1, IGSF9B, IL11RA, IL16, IL23A, IL33R, IL36A, IL40, IL7R, ILF2, ILF3, ILKAP, IMMP2L, IMP3, ING4, ING5, INKA1, INPP5D, INTS10, INTS6L, IQCB1, IRAK3, IRX1, ITFG2, ITGA2B, ITGA4, ITGAM, ITGB1BP1, ITK, ITLN1, ITM2A, IVD, IZUMO1, JAK2, KANSL2, KAT14, KAT2A, KCNH2, KCNK17, KCNK5, KCNQ4, KCTD7, KDF1, KDM8, KEL, KICS2, KIF19, KIF22, KIT, KIZ, KLF1, KLHL3, KLHL36, KLHL6, KLRG1, KNOP1, KRABD4, KRABD5, KRI1, L3MBTL1, LAPTM4B, LBH, LBHD1, LCMT2, LCN10, LCN6, LCP2, LEF1, LEMD2, LENG8, LEPR, LGALS12, LGALS4, LGALS9, LGR6, LIAS, LIG1, LIN52, LIPT2, LMF1, LMO2, LONP2, LPAR5, LRRN3, LSM6, LSP1, LSS, LTC4S, LTK, LTO1, LTV1, LUC7L, LY9, LYL1, LYRM9, LYSMD4, MACROH2A2, MAGEF1, MAGEH1, MAL, MAN1C1, MAP2K3, MAPDA, MAPK11, MAPKAPK5, MARS2, MBD1, MBOAT7, MBTPS1, MCM7, MCOLN1, MDN1, MEAF6, MECR, MED10, MED28, MED6, MED9, METAP1D, METTL1, METTL17, METTL23, METTL3, MFGE8, MFNG, MFSD2B, MGAT3, MKRN2, MKS1, MLC1, MLH3, MLLT11, MLLT3, MLYCD, MMAB, MMS19, MOB3A, MOCS2, MORC3, MPI, MPIG6B, MPL, MPP7, MPRIP, MPV17, MRFAP1L1, MRGBP, MRI1, MRM3, MRNIP, MRPL16, MRPL17, MRPL20, MRPL24, MRPL43, MRPL45, MRPL46, MRPL57, MRPL58, MRPL9, MRPS15, MRPS23, MRPS25, MRPS27, MRPS31, MRPS5, MRPS7, MRPS9, MRRF, MS4A2, MS4A3, MS4A4E, MSANTD2, MSH2, MSL3, MSTO1, MTA1, MTCH1, MTERF4, MTNAP1, MTRES1, MTRF1, MTRFR, MTSS1, MTX2, MYB, MYC, MYCBPAP, MYL4, MYLK4, MYO15B, MYO16, MYO1F, N4BP3, NAA40, NAALAD2, NACA, NAGLU, NAP1L3, NAP1L4, NARS2, NASP, NAXD, NBPF11, NBPF15, NCBP2, NCF4, NDUFA9, NDUFB8, NDUFS3, NECAP2, NECTIN1, NEIL2, NELL2, NEU3, NFE2, NGDN, NGRN, NHLRC4, NIF3L1, NIFK, NINJ2, NIP7, NIPAL3, NIPSNAP1, NKAP, NLRC3, NLRC5, NMNAT3, NMRK1, NMT2, NMU, NOB1, NOG, NOL4L, NOL6, NOL8, NOP16, NOP58, NPC1L1, NPM1, NPR2, NR2C2AP, NR3C2, NRROS, NSA2, NSMCE4A, NSUN6, NT5C3B, NT5E, NTPCR, NTRK1, NUCB2, NUDT13, NUDT9, NUP35, NUP88, NVL, NXPE3, NXT1, OARD1, OCIAD2, OFD1, OR10Z1, OR2W3, OSGEP, OSGEPL1, OSM, OTOF, OTUD3, OVGP1, OXLD1, OXNAD1, OXSM, P2RX1, P2RX5, P2RY1, P3H1, P4HTM, PABPC1L, PACC1, PADI4, PAIP2B, PAN2, PAQR8, PARP2, PARP6, PASK, PATZ1, PBDC1, PBX4, PCED1A, PCID2, PCNX2, PCP2, PCSK9, PCYOX1L, PCYT1B, PDCD2, PDCD6, PDCL3, PDE6B, PDE6G, PDE7A, PDE9A, PDHA1, PDHB, PEAK3, PEBP1, PECAM1, PET117, PEX11A, PEX5, PFAS, PGBD4, PGD, PHAX, PHF14, PHYKPL, PIGG, PIGL, PIGO, PIK3IP1, PIK3R6, PIP4P1, PIP5K1B, PITHD1, PKIA, PKLR, PLA2G6, PLAC1, PLAG1, PLAUR, PLCB2, PLCG1, PLCH1, PLEKHG1, PLRG1, PLVAP, PLXDC1, PLXNA1, PNISR, PNMT, PNN, PNO1, POFUT2, POLG2, POLR1C, POLR1D, POLR1E, POLR2H, POLR3D, POLR3E, POLR3GL, POMGNT1, POMT1, POP4, POP5, POU6F1, PPA1, PPIA, PPIL1, PPIP5K1, PPOX, PPP1R3E, PPP1R3F, PPP2R2D, PPP3CC, PRAM1, PRDM15, PRKCA, PRKCB, PRKCQ, PRMT2, PRMT2IP, PRMT6, PRORP, PRPF3, PRPF40B, PRPS1, PRPSAP2, PRR29, PRSS57, PRXL2A, PSAT1, PSIP1, PSMG4, PSTPIP2, PTCD2, PTCD3, PTGDR2, PTH2R, PTPN7, PTPRC, PUM3, PUS3, PVALB, PWP2, PXYLP1, PYCR2, PYM1, QSOX2, RAB33A, RAB37, RAB3D, RAB3IP, RAB6B, RABL2A, RABL2B, RAC2, RACK1, RAD51D, RAN, RANBP1, RASGRF2, RASGRP2, RASGRP4, RBFA, RBM17, RBM19, RBM33, RBM5, RBMX2, RBPMS2, RBSN, RCC1, RCCD1, RCL1, RELL2, RENBP, REPS2, RETREG1, RFESD, RFT1, RGCC, RGS18, RGS9BP, RHAG, RHCE, RHD, RHOG, RHOH, RIC3, RIC8B, RIOX2, RNASE1, RNF157, ROBO2, RP9, RPAIN, RPAP2, RPIA, RPL10, RPL10A, RPL12, RPL13, RPL13A, RPL15, RPL19, RPL23A, RPL27A, RPL29, RPL3, RPL32, RPL37, RPL37A, RPL38, RPL4, RPL5, RPL7A, RPL7L1, RPL8, RPLP0, RPP38, RPS11, RPS12, RPS13, RPS14, RPS16, RPS18, RPS2, RPS27A, RPS3, RPS5, RPS8, RPSA, RPUSD4, RSAD1, RSRC2, RTCB, RTL10, RYR3, S100A1, SALL2, SAMSN1, SARAF, SATB1, SAYSD1, SBDS, SCARF1, SCART1, SCCPDH, SCML1, SCML4, SCO1, SDHAF4, SDR42E1, SEC22C, SEC31B, SECISBP2, SELENOF, SELENOW, SELPLG, SEPHS1, SEPHS2, SEPTIN6, SERGEF, SESN2, SETD4, SETD6, SETMAR, SFRP5, SFXN2, SGSH, SH2D3A, SH3BGRL3, SH3PXD2A, SH3YL1, SHANK3, SHISA7, SIDT1, SIGLEC10, SIGLEC14, SIRT3, SIRT5, SKAP1, SKIC8, SLA2, SLC10A4, SLC12A6, SLC13A3, SLC15A3, SLC16A9, SLC18A2, SLC20A2, SLC25A12, SLC25A15, SLC25A25, SLC25A26, SLC25A38, SLC25A42, SLC25A45, SLC26A11, SLC2A14, SLC2A4, SLC35B2, SLC40A1, SLC41A1, SLC41A3, SLC43A2, SLC4A1, SLC50A1, SLC6A19, SLC7A6, SLC7A6OS, SLFN13, SMIM1, SMIM10, SMOX, SMYD2, SMYD4, SMYD5, SNRNP27, SNRNP40, SNRPA1, SNRPF, SNUPN, SOD1, SOSTDC1, SPAG7, SPAG8, SPATC1L, SPG7, SPI1, SPN, SPOCD1, SPRYD4, SPTA1, SPTB, SRPRB, SRSF5, SRSF7, SRSF8, ST6GALNAC1, ST8SIA6, STAB1, STAMBPL1, STARD5, STARD8, STAT4, STAT5A, STK25, STMN1, STN1, STOML1, STON2, STX16, STX18, STX2, STXBP2, SUCNR1, SUGP2, SULT1A2, SUMF2, SUN1, SUPT7L, SUSD3, SYNGAP1, TAC3, TACO1, TAF11, TAF4B, TAF6L, TAF7, TAFA1, TAFA2, TAL1, TALDO1, TAMALIN, TARBP1, TASP1, TBC1D4, TBCC, TC2N, TCEA3, TCEAL4, TCEANC2, TCF7, TCFL5, TCTN3, TENT4A, TESPA1, TFAP4, TFB1M, TFEC, TFR2, TGFB3, TGM5, THAP11, THEM4, THG1L, THNSL1, THOC1, THOC3, THTPA, THYN1, TIE1, TIGD1, TIMCC, TIMM21, TIMM23B, TIMM8A, TIMMDC1, TIPE2, TKT, TLDC2, TLE2, TLR2, TM2D1, TMC8, TMEM106C, TMEM116, TMEM120B, TMEM134, TMEM138, TMEM14A, TMEM150C, TMEM177, TMEM18, TMEM183A, TMEM186, TMEM203, TMEM223, TMEM242, TMEM25, TMEM42, TMEM63A, TMEM88, TMIGD2, TMPRSS13, TMSB4X, TNFRSF10A, TNFRSF10D, TNFRSF1B, TNFRSF25, TNFSF13B, TNK1, TNNC1, TNNI3, TNPO2, TOE1, TOMM22, TP53RK, TPSAB1, TPSB2, TPSD1, TPSG1, TRAF1, TRAF3IP3, TRAIP, TRAPPC4, TRAT1, TREML2, TRIB2, TRIM35, TRIM61, TRIM65, TRIM68, TRMO, TRMT1, TRMT10B, TRMT2B, TRMT6, TRMT61B, TRNAU1AP, TSEN2, TSPAN31, TSPAN32, TSPYL4, TTC13, TTC24, TUBAL3, TUBB1, TUBE1, TWNK, TXK, TXNL4A, TYW1, TYW3, U2AF1, UBA2, UBAC2, UBASH3A, UBE2G2, UBE2M, UBIAD1, UBXN10, UFC1, UMPS, UNC13D, UNC5CL, UPF3A, UPF3B, UQCC1, UQCC2, UQCC4, UQCRC2, URB1, URM1, UROS, USP44, USP53, UTP14A, UTP3, UXS1, UXT, VAMP1, VDAC3, VMA22, VMO1, VPS52, VSIG1, VSIG4, VSTM1, VWDE, WAS, WBP2, WDR12, WDR19, WDR27, WDR4, WDR5, WDR53, WDR59, WDR70, WDR73, WDR77, WDR91, WNT10B, WNT11, WRNIP1, WSCD2, XK, XTBD1, YBX2, YIPF3, YRDC, ZBTB39, ZBTB40, ZBTB5, ZC3H7B, ZC3H8, ZC3HC1, ZCCHC17, ZCCHC18, ZCCHC3, ZCWPW1, ZFP28, ZFP3, ZFP41, ZFP62, ZFP82, ZFP90, ZFPM1, ZFTA, ZHX3, ZIK1, ZKSCAN3, ZKSCAN4, ZKSCAN7, ZMAT1, ZMYND19, ZNF101, ZNF133, ZNF134, ZNF135, ZNF14, ZNF155, ZNF16, ZNF169, ZNF202, ZNF211, ZNF226, ZNF227, ZNF232, ZNF235, ZNF239, ZNF248, ZNF250, ZNF257, ZNF26, ZNF263, ZNF266, ZNF274, ZNF3, ZNF30, ZNF32, ZNF324B, ZNF329, ZNF331, ZNF337, ZNF343, ZNF345, ZNF354C, ZNF416, ZNF418, ZNF419, ZNF420, ZNF426, ZNF439, ZNF44, ZNF485, ZNF491, ZNF496, ZNF510, ZNF512B, ZNF514, ZNF525, ZNF527, ZNF528, ZNF530, ZNF540, ZNF544, ZNF547, ZNF548, ZNF549, ZNF550, ZNF551, ZNF554, ZNF557, ZNF558, ZNF560, ZNF563, ZNF565, ZNF567, ZNF57, ZNF582, ZNF587B, ZNF589, ZNF594, ZNF605, ZNF606, ZNF607, ZNF627, ZNF649, ZNF662, ZNF671, ZNF69, ZNF691, ZNF696, ZNF7, ZNF727, ZNF728, ZNF740, ZNF75A, ZNF75D, ZNF76, ZNF764, ZNF766, ZNF77, ZNF773, ZNF778, ZNF783, ZNF785, ZNF786, ZNF789, ZNF79, ZNF792, ZNF813, ZNF823, ZNF830, ZNF835, ZNF839, ZNF84, ZNF846, ZNF875, ZNF880, ZNF98, ZPR1, ZSCAN16, ZSCAN18, ZSCAN2, ZSCAN25, ZSCAN26, ZSCAN30, ZSCAN32, ZSWIM7, ZYX

Column: mmc2.xlsx-S5-GATA6-AS1
Caption: Document S2. Data S1–S16
Genes (972): A1CF, AARS2, ABCB4, ABCC3, ABHD2, ABTB2, ACCSL, ACTL8, ACVR1B, ADAD1, ADAMTS9, ADAMTSL1, ADAT1, ADCY9, ADD2, ADD3, ADM, ADRA2B, ADRA2C, AFAP1, AFAP1L2, AGAP6, AIRE, AK9, AKAP13, AKT1S1, ALDH1A2, ALG5, ALOX15, AMOTL1, AMPD3, ANK3, ANKRD33B, ANKRD42, ANKRD55, AOAH, APOBR, APOC1, APOH, ARG2, ARHGAP26, ARHGEF3, ARL13B, ARL16, ARLN, ARMC1, ARMC8, ARMC9, ARPP19, ASF1A, ASPM, ASXL3, ATAD3B, ATG13, ATG3, ATG9B, ATOSB, ATP1B2, ATP2A2, ATP2C2, ATP5MK, ATXN1, ATXN2, AURKA, BACH1, BACH2, BAK1, BAMBI, BARD1, BARHL2, BAZ1B, BCL2L10, BCS1L, BECN2, BHLHE40, BICC1, BLCAP, BLVRB, BMP15, BMP6, BNC1, BOD1, BORCS5, BPGM, BPNT2, BRAT1, BRICD5, BRINP1, BRMS1, BTG3, BTG4, BTN1A1, BUB1B, BYSL, C10orf120, C18orf21, C1GALT1C1L, C1QA, C1QBP, C1orf210, C1orf226, C3AR1, C4orf50, C6orf52, CA2, CAMLG, CAMSAP1, CAPN13, CAPRIN2, CARMIL1, CASK, CBFA2T3, CCDC121, CCDC15, CCDC177, CCDC181, CCDC25, CCDC27, CCDC71L, CCDC86, CCN2, CCNB3, CCND2, CCNP, CCR3, CCS, CCSER1, CCT7, CCZ1, CCZ1B, CD2BP2, CD36, CDCA7L, CDH12, CDH17, CDH3, CDIPT, CDON, CDR2L, CELF1, CELF2, CELSR1, CEMIP2, CEP295, CEP57, CERS1, CFAP77, CFAP92, CFAP96, CGREF1, CHAMP1, CHD7, CHST2, CHST6, CHST8, CINP, CIRSR, CITED4, CKMT2, CLDN11, CLDN6, CLEC4D, CLEC6A, CLIP4, CLMB, CLPP, CMKLR1, CMTM3, CMTR1, CNFN, CNGA1, CNOT4, CNRIP1, CNTFR, CNTRL, COL22A1, COL28A1, COL6A6, CORO1A, CPEB4, CPOX, CPS1, CR2, CRB3, CREB3L2, CREB5, CRIP2, CRISPLD1, CRMP1, CRYM, CSKMT, CSRP2, CTAG2, CTCFL, CTDSP1, CTNNA2, CTNNBIP1, CTNND2, CTTNBP2NL, CTXN1, CUX1, CUX2, CWC25, CXADR, CYCS, CYP1B1, CYP24A1, DAAM1, DAB1, DAW1, DCAF5, DCAF7, DCHS2, DCLK2, DCP1A, DCPH1, DCT, DCUN1D3, DDX4, DDX49, DDX59, DEMA1, DENND11, DEPDC7, DERL2, DGKI, DHRS3, DLC1, DLGAP5, DMRTA1, DMRTB1, DNAAF9, DNAH11, DNAH17, DNAH3, DNAH9, DNAJC13, DNAJC15, DOC2A, DOP1A, DOP1B, DPH2, DPP4, DPPA4, DPPA5, DR1, DRAM1, DUSP1, DUSP10, DUSP19, DUSP4, DUT, DYNC2H1, DYNC2I1, DZIP1, EBF1, EBF2, EBLN1, EED, EEF1AKMT4, EFNB2, EFNB3, EGFLAM, EGLN3, EHMT1, EIF2S2, EIF2S3, EIF3B, EIF3G, EIF4ENIF1, EIF5A, ELF1, ELOVL2, EMC6, ENOX1, ENPP2, EPB41L4A, EPC1, EPSTI1, ERBB3, ERCC6, ERN1, ESCO2, ETNPPL, EXOSC6, EXT1, EYA2, EZHIP, F11R, F13A1, F2R, F2RL1, FAM117A, FAM13A, FAM149A, FAM151A, FAM161B, FAM222B, FAM43B, FAM78B, FAM91A1, FANCM, FAT2, FBLN7, FBXL7, FBXO27, FBXO43, FBXW12, FEZF2, FGD5, FGF14, FGFR3, FHOD3, FIGNL1, FILIP1, FKBP11, FKBP4, FN1, FRMD3, FRMD5, FSCN1, FSTL4, FTH1, FUS, FUT3, FXYD4, GABARAPL1, GAD1, GATA6, GBF1, GCHFR, GDAP1, GDE1, GDF9, GEM, GEMIN5, GGACT, GIT2, GK, GLCCI1, GLIPR1, GLUD1, GLYATL1, GMCL1, GNA14, GNAI1, GNPDA2, GPATCH1, GPC5, GPLD1, GPM6B, GPR137B, GPR143, GPR161, GPR37, GPR39, GPRC5C, GPX4, GRID1, GRIK4, GRIN2B, GRM7, GRSF1, GSDME, GUCD1, H2AX, H3C11, HACD3, HAP1, HAVCR1, HEATR3, HENMT1, HES2, HHAT, HHEX, HIPK2, HIVEP1, HJV, HK1, HLA-F, HMGA1, HNRNPD, HPDL, HPF1, HPS6, HS6ST1, HSF2BP, HUS1B, ICE1, ICOSLG, IGF2BP3, IGFBP1, IGFBP3, IGSF11, IL1RAPL1, IL1RAPL2, ILDR2, IMP4, IMPDH1, INPP1, INPP4B, INTS1, IP6K2, IRAK2, IRF8, IRGM, ISG20L2, ISL1, ITGA4, ITGA9, ITM2B, ITPR1, JAG1, JARID2, JAZF1, JMJD4, JPH3, KALRN, KANK2, KARS1, KAT7, KCNG1, KCNH8, KCNK1, KCNN2, KDM1B, KDSR, KHDC1L, KHDC3L, KIAA1549L, KIAA1671, KIF1A, KIT, KLF2, KLF3, KLF4, KLHDC7A, KLHL26, KLHL7, KPNA7, KRAS, KTI12, LAMA2, LASP1, LDHA, LDHAL6A, LEF1, LHX8, LINGO2, LIPG, LIX1, LMAN2L, LMO7, LMOD3, LPAR2, LRCH3, LRFN4, LRRC17, LRRC3, LRRC8B, LSM10, LSM2, LUC7L, LYG2, LZTS3, MAF1, MAGEH1, MAN1C1, MAP2K1, MAP3K7CL, MAP9, MAPK4, MARCHF4, MAST2, MAT1A, MB21D2, MBD3, MBD4, MED9, METRNL, MIA2, MIEF1, MIS18A, MIXL1, MLNR, MMP17, MOCS3, MON2, MPDU1, MPI, MPP2, MPV17L2, MRAS, MRC1, MRFAP1, MRGPRX3, MRPL17, MRPL20, MRPL28, MRPL48, MRPL57, MRPS12, MRPS7, MSL2, MSRA, MTMR3, MTSS1, MXD1, MYBL2, MYCL, MYO10, MYO1H, MYOCOS, NAIP, NALF2, NARF, NAV2, NBPF20, NCBP3, NCOA6, NDN, NECTIN2, NEDD1, NELFE, NELL1, NID2, NINJ2, NLRP11, NLRP13, NLRP14, NLRP4, NLRP5, NLRP8, NLRP9, NOD1, NOL6, NOL7, NOP16, NOTO, NPAS3, NPC1, NPLOC4, NPTX1, NR2E1, NR2F2, NRXN1, NSG1, NSUN6, NTF4, NTMT1, NTN1, NUDT4B, NUF2, NUMB, ODF2L, OFD1, OGFRL1, OOEP, OOSP4A, OR2AG2, OR51E1, OR8G1, OR8G5, OST4, OTUD3, OVOL2, OXLD1, PAF1, PAG1, PAGE2, PAGE2B, PAGE5, PALM, PAM, PAN2, PARL, PARM1, PARP12, PARP16, PARVG, PAXIP1, PCDH11X, PCGF1, PCLO, PCOLCE2, PCP4L1, PCSK5, PDE8B, PDE9A, PDPK1, PDPN, PEBP4, PGAM1, PGP, PHACTR3, PHEX, PHLDA3, PHOSPHO1, PIGL, PIN4, PIWIL1, PKDCC, PLEK2, PLEKHG1, PLEKHG6, PLPP2, PLPPR1, PLS3, PLXNC1, PMP22, PMPCA, PNLDC1, POGZ, POLB, POLRMT, POPDC1, PPFIA2, PPIF, PPP1R26, PPP1R3C, PPP1R3D, PPP2CB, PPP2R5A, PRC1, PRDM10, PRDX4, PRELID2, PRKCG, PRMT3, PRNP, PROCR, PRPF40A, PRPH, PRR13, PRR15, PRR20G, PRR23E, PRR5L, PRSS36, PSD3, PSEN2, PTHLH, PTK2B, PTMA, PTPN13, PTPN3, PTPRD, PTPRN2, PTTG1, PTTG2, PURB, PUS1, PWP1, PXDN, RAB27A, RAB27B, RAB9A, RABGAP1, RAF1, RANBP1, RASA3, RASD1, RBAK, RBBP7, RBIS, RBM26, RCBTB2, RCL1, REC114, REEP3, RHBDD1, RHOB, RHOXF2B, RIIAD1, RIMBP2, RIMKLA, RIOX2, RIPOR3, RITA1, RLN1, RMC1, RMND1, RNASE10, RNF10, RNF111, RNF130, RNF141, RNF150, RNF167, RNF20, RNF34, ROS1, RPL10L, RPL11, RPL13, RPL27, RPL35, RPL35A, RPL39, RPN1, RPP25, RPRD2, RPS19, RPS2, RPS26, RPS29, RPS6, RPS6KA2, RPS6KB2, RPUSD1, RRAGC, RS1, RSPO2, RTP3, RTTN, RUNX1T1, RYR2, S100A11, SACK1E, SACK1F, SAMD3, SAMD4A, SAMD8, SAMTOR, SAP30BP, SAXO1, SCAND1, SCAPER, SCCPDH, SCGB1D1, SCML1, SDCCAG8, SDHAF1, SEC24C, SELENOT, SERBP1, SGCZ, SGMS2, SH3BGRL3, SH3BP5, SIGLEC10, SIN3A, SIRPA, SKOR1, SKP2, SLC12A5, SLC15A3, SLC16A9, SLC23A2, SLC25A16, SLC27A6, SLC35E4, SLC35G1, SLC35G3, SLC37A3, SLC37A4, SLC38A8, SLC39A12, SLC39A13, SLC3A1, SLC43A3, SLC45A3, SLC46A1, SLC47A1, SLC5A11, SLC5A5, SLC66A2, SLC6A11, SLC6A20, SLC6A5, SLC6A8, SLC7A3, SLC7A9, SLCO3A1, SLCO4C1, SMARCC2, SMIM10L2A, SMIM14, SMYD4, SNF8, SNRPC, SOAT1, SOAT2, SOHLH2, SOX30, SPDYC, SPMIP5, SPON1, SPRED2, SPSB2, SSU72, ST3GAL2, ST3GAL6, STAB2, STAG2, STAG3, STKLD1, STMN1, STMP1, STPG1, STX11, STX2, STX6, SUGCT, SUN1, SUPT6H, SUSD2, SUSD3, SUSD6, SVEP1, SVOPL, SYCP2L, SYK, SYNE1, SYNE2, SYNGR2, SYNRG, SYT16, SYTL3, TAF3, TAFA2, TAFA3, TAFA4, TAOK3, TAS1R1, TBC1D13, TCEA1, TCL1A, TDP1, TDRD1, TECTA, TENM4, TENT4A, TENT5C, TET3, TEX11, TEX2, TFAP2D, TFDP2, TFEB, TGFB3, TGIF1, THBS4, THRB, THSD7A, TIA1, TIFA, TIMM13, TIMM50, TIMM8B, TJAP1, TM4SF5, TMC3, TMCC2, TMEM126B, TMEM131L, TMEM132B, TMEM132D, TMEM163, TMEM200A, TMEM203, TMEM204, TMEM223, TMEM252, TMEM259, TMEM70, TMEM74, TMEM92, TNIP2, TNPO3, TNRC6B, TOB1, TOMM22, TOMM40, TOX, TPH2, TPK1, TPM2, TPST2, TRADD, TRAFD1, TRIAP1, TRIM42, TRIM77, TRMT2A, TRMT61A, TRPA1, TRPC3, TSC1, TSHZ1, TSLIG1, TSLIG2, TSPAN5, TSPAN7, TTC5, TUBA4A, TUBB8, TUBG2, TXLNB, UBA2, UBE2H, UBE2M, UBXN4, UCK1, UHRF2, UMODL1, UNC5C, UNC93A, UNG, UNKL, UQCC3, UQCRHL, URB2, URI1, USH2A, USP13, USP2, USP44, UTF1, VASP, VMA21, VSIG10, WDCP, WDR18, WDR45, WDR5, WDR7, WDR70, WEE2, WHRN, WWC3, WWTR1, XAGE5, XYLT1, YBX1, YDJC, YPEL1, ZAR1, ZBTB21, ZBTB39, ZBTB43, ZBTB49, ZC3H13, ZCCHC14, ZCCHC2, ZCWPW1, ZFP36, ZFPM2, ZFR, ZFYVE1, ZHX3, ZMYND8, ZNF114, ZNF143, ZNF155, ZNF182, ZNF215, ZNF227, ZNF25, ZNF263, ZNF280C, ZNF397, ZNF449, ZNF462, ZNF480, ZNF501, ZNF581, ZNF668, ZNRD2, ZP2, ZP4, ZSWIM3
